Gene lists read by software from the paper's tables and supplementary files (Rummagene). Names were converted to human gene symbols, whatever the organism studied; row order is not kept.

Genes (6): CD5 DNER GDNF IL20RA LIFR S100A12
Column: 41598_2022_Article_17504.nxml--Protein
Caption: with the corresponding area under the curve (AUC) as overall measure of fit (Table **3**)  Receiver operating characteristics (ROC) analysis demonstrating the discriminative value of plasma proteins with regard to the presence of (severe) fatigue in patients with IBD, defined by the lowest (Q1) versus highest (Q4) quartile of fatigue scoresQ1 versus Q4 fatigue scoresLIF-RVEGF-AGDNFIL-20RADNERCD5EN-RAGECombination

Genes (67): ADA ARTN AXIN1 CCL11 CCL13 CCL19 CCL2 CCL20 CCL23 CCL25 CCL28 CCL3 CCL4 CCL7 CCL8 CD244 CD274 CD40 CD5 CD6 CD8A CDCP1 CSF1 CST5 CX3CL1 CXCL1 CXCL10 CXCL11 CXCL5 CXCL6 CXCL9 DNER FGF19 GDNF HGF IL10 IL10RA IL10RB IL12B IL13 IL17A IL17C IL18 IL20RA IL2RB IL4 IL5 IL6 IL7 KITLG LIFR LTA MMP10 NRTN NTF3 OSM S100A12 SIRT2 SLAMF1 STAMBP SULT1A1 TNFRSF11B TNFRSF9 TNFSF10 TNFSF11 TNFSF12 TNFSF14
Column: 41598_2022_17504_MOESM1_ESM.docx-1-Protein; 41598_2022_17504_MOESM1_ESM.docx-2-Protein; 41598_2022_17504_MOESM1_ESM.docx-3-Protein; 41598_2022_17504_MOESM1_ESM.docx-4-Protein
Caption: below-median and above-median (Q1-2 vs. Q3-4) fatigue scores can be found in Supplementary Table **S1**  Supplementary Information

Genes (72): ADA ARTN AXIN1 CCL11 CCL13 CCL19 CCL2 CCL20 CCL23 CCL25 CCL28 CCL3 CCL4 CCL7 CCL8 CD244 CD274 CD40 CD5 CD6 CD8A CDCP1 CSF1 CST5 CX3CL1 CXCL1 CXCL10 CXCL11 CXCL5 CXCL6 CXCL9 DNER FGF19 GDNF HGF IL10 IL10RA IL10RB IL12B IL13 IL17A IL17C IL18 IL2 IL20RA IL22RA1 IL2RB IL4 IL5 IL6 IL7 KITLG LIF LIFR LTA MMP10 NRTN NTF3 OSM S100A12 SIRT2 SLAMF1 STAMBP SULT1A1 TNF TNFRSF11B TNFRSF9 TNFSF10 TNFSF11 TNFSF12 TNFSF14 TSLP
Column: 41598_2022_17504_MOESM1_ESM.docx-5-Abbreviation
Caption: below-median and above-median (Q1-2 vs. Q3-4) fatigue scores can be found in Supplementary Table **S1**  Supplementary Information

Paper: PMC9418325
